Gene lists read by software from the paper's tables and supplementary files (Rummagene). Names were converted to human gene symbols, whatever the organism studied; row order is not kept.

Genes (21): UBE2L3, RBM6, STX4, TNFRSF1A, UBA7, EIF3CL, ZMIZ1, CAST, B3GNT2, IDUA, SLC49A3, PPP2R3C, TMEM116, SGF29, DGKQ, TUFM, ENTR1, APEH, IKZF1, NPIPB8, ERAP1
Column: nihpp-2023.09.21.23295912v1.nxml--Putative_Target_Gene
Caption: probability of a shared causal variant with an NK eQTL greater than 0.8 (PP4, **Table 1**)  Putative target genes identified by co-localization analysis between AS-associated loci and eQTLs in NK cellsERAP1B3GNT2ENTR1TNFRSF1ATMEM116UBE2L3ZMIZ1APEHRBM6UBA7AC135050.3STX4EIF3CLNPIPB8SGF29TUFMIKZF1DGKQIDUASLC49A3CASTPPP2R3C

Paper: PMC10557806
